Paper: PMC8907105
Gene lists read by software from the paper's tables and supplementary files (Rummagene). Names were converted to human gene symbols, whatever the organism studied; row order is not kept.

Column: mmc2.xlsx-Sheet1-Unnamed_1
Caption: data generated by our analysis can be downloaded from the sources listed in the **Table S1**  Table S1. Statistical report, related to all the figures and STAR methods
Genes (14): IL4, IL13, CASP4, AIM2, IL18, CXCL10, GSDMD, IL6, NLRC4, CCL2, IL17A, IL15, NLRP3, IL10
